Paper: PMC5744951
Gene lists read by software from the paper's tables and supplementary files (Rummagene). Names were converted to human gene symbols, whatever the organism studied; row order is not kept.

Column: pone.0189514.s006.docx-0-Gene_with_regulated_Transcript
Caption: P-value of less than 0.01 in livers samples of A2M* treated mice. See also **S1**  List of the transcripts modulated by A2M* treatment in the human A549 cell line.TPM counts for regulated transcripts in A2M*-treated cells; explicitly mentioned in the text (P < 0.01) and additional (P > 0.01). Full list of regulated transcript can be found at GSE 106261.(DOCX)  Click here for additional data file
Genes (28): ACSM3 ANXA10 ATP7A BOP1 CBY1 CDK2AP1 CDK5RAP3 CYP2U1 DAPK1 EIF2B3 HBS1L HDGF LDLRAD3 LIN9 LRP12 MASTL NDE1 NUP88 PREP RBL2 RMI1 RSF1 THTPA UBAP2L YWHAZ ZNF786 ZPR1 ZSCAN22

Column: pone.0189514.s009.docx-0-Regulated_Gene
Caption: List of the genes modulated by A2M* treatment in liver samples.RPKM counts for regulated genes in livers of A2M*-treated mice; explicitly mentioned in the text, including the top 10 up- and down-regulated genes. Full list of regulated genes can be found at GSE 107195.(DOCX)  Click here for additional data file
Genes (20): BMAL1 CDKN1A CHKA CIART COL5A3 DBP MTHFR NCKAP5 PDK4 PER2 PER3 PNRC1 POR SLC5A6 TEF THRSP TUBB2A TUBB2B USP2 WEE1

Column: pone.0189514.s008.docx-0-Regulated_Gene
Caption: List of the genes modulated by A2M* treatment in xenograft stroma samples.RPKM counts for regulated genes in tumour stroma samples of A2M*-treated mice; explicitly mentioned in the text, including the top 10 up- and down-regulated genes. Full list of regulated genes can be found at GSE 106989.(DOCX)  Click here for additional data file
Genes (19): CRABP1 DIO2 DSCAM EFEMP1 ELOVL3 GFI1 ICOS IFNG ILDR1 INPP5J LUM PRF1 PRG4 PTPRZ1 SFRP4 SH2D2A TIGIT TOX VEGFD
